Paper: PMC8282004
Gene lists read by software from the paper's tables and supplementary files (Rummagene). Names were converted to human gene symbols, whatever the organism studied; row order is not kept.

Column: ppat.1009723.s015.xlsx-E_USRs-Upstream_Regulator
Caption: Lungs harvested on day 2 were also analyzed by RNA-Seq (**S5A and S5B Dataset**)  RNA-Seq gene lists and downstream bioinformatic analyses of responses in immunized versus unvaccinated mice at day 2 post-infection.(XLSX)  Click here for additional data file
Genes (955): TBX5, SATB1, CD69, IFIH1, TYR, LGALS1, DHX9, RARRES2, TRPM2, NKX2-5, B4GALT6, LCK, NOS2, TNFRSF1B, GSK3B, TREX1, MAPK8, NCSTN, TFEB, PELI1, KDM3A, EIF4EBP2, IL17A, GH1, RUNX2, MMP1, STS, AHR, TSC22D3, NCR1, DLL1, LDB1, EGR2, CDK9, POU2AF1, ADORA3, GABPA, CREB1, RHOA, TREM1, FABP5, E2F4, ITGA9, LDLR, PGR, TGFB3, NR4A1, ITGAL, TREM2, BTNL2, LIN9, HTT, CD3E, BSG, ADRB3, TRIM28, TAB1, HRAS, FGF19, POU5F1, LPIN1, MUC1, TFAP2C, FHL2, NGFR, MRTFB, NPM1, NCF1, HMGB1, HIC1, NFKBIB, KDM6B, CHRNA7, VCAN, IDH1, EIF2AK2, APC, CD4, TEAD1, SS18, TRAF3IP3, IKBKE, PLAUR, RCAN1, NFATC3, GFI1, BAX, IKBKG, BMP10, THRA, ITGA5, CBX5, NR4A2, LGALS9, HIPK2, JAG2, CBL, C1QA, PLG, FOSB, EHF, DSCAML1, USP22, MBTD1, TRIM24, KITLG, TNFRSF9, ID3, MARK2, SH2D1A, MAPK12, PTH, CTLA4, FN1, LATS2, SAA1, THPO, VIPR1, TGFA, ZBED6, VDR, AKT1, IL17RA, HSP90AA1, TLR2, THRB, RABL6, NEDD9, CALCA, IL23A, UCP1, FABP4, TRAF2, BMPR1A, LPL, PTHLH, ITGB3, LRAT, SETD7, POU4F1, MAP2K3, ACTL6A, CASP3, PLAU, RAF1, ITGB1, ENG, CCR2, SMARCB1, WWTR1, RASSF1, POU2F2, FOXL2, CYP27B1, EGLN1, DRD2, SLC16A2, CRH, CLEC7A, DLL4, SP3, IL36A, TCF12, CXCL8, DPP4, AHI1, CYBB, TIMP1, TLR4, C5, ABCA1, CARD11, BHLHE40, IL11, SUMO1, ZBTB7B, IL2, MTOR, ADRB2, OGA, CDKN2A, MRTFA, PRMT5, DCN, IRF4, PTGS2, CARD9, SFTPA1, S1PR1, NKX2-3, RPS6KA3, HDAC1, NPC1, ADAMTS12, HMOX1, CA4, SULT1E1, SCGB1A1, IRAK3, PIK3R1, PSEN1, TCF7, FCGR2A, IL6R, TCF3, IL7, PRKACA, LTF, IL6, BCL2, TNFSF13, PRKAA1, NQO1, DMD, MAPK7, MGP, CDKN1B, HAS2, FOXC1, MEF2D, PAX5, GDF9, ZC3H12A, KDM4A, COL18A1, TIMP3, MKNK1, ETV4, EGFR, PNPT1, CD38, CSF2, PTPN6, DYRK1A, CAV1, SMARCE1, LRP5, CCL11, IFNAR1, GPX1, PTK2B, NPY, TRADD, HBB, ACKR2, RPTOR, CEACAM1, S100A8, P2RY2, HDC, BTK, TSC2, AGPAT2, FOXP3, PRKD1, MMP9, PTPN1, HOXA3, BMP2, CDK2, CD47, ERFE, TNC, TLR9, PKD1, SMAD7, IFNG, ELK1, SLC2A4, SSB, TRAF3IP2, WBP2, CCR6, IL21, SAMSN1, IRF7, EBI3, CD200, SPI1, PRKCB, BTC, PARG, BMP6, ELANE, KLF13, PPARA, ZMPSTE24, KDM3B, PPARG, CD274, TNFRSF11B, C3, KLF5, CAMK2D, FOXM1, ISL1, KRT17, NOS3, HMGA2, REL, S100A9, APP, NFIL3, CRBN, H1-6, ATF2, NOTCH2, TIRAP, JAK2, OLR1, CTCF, TNF, NFAT5, AXL, E2F2, IGF1, IL22, PDX1, CEBPA, IGF2, CTSB, SHH, CCL2, NOTCH3, PRKCE, PIM3, HNRNPK, WNT3A, ALOX5, GATA3, TRAF3, DICER1, PLAT, OSM, NFKB1, IFNE, CD40LG, TNFSF15, PYCARD, FOXP1, IL1A, PRMT1, WNT5A, QKI, ADAM12, IL27RA, CEBPE, GATA1, FAS, PDE4B, KLF11, FFAR3, STING1, AKT2, CD28, TLR3, PTGS1, HAND2, BMP7, PRNP, IKZF3, RELB, TNFAIP3, MEF2C, NPPA, IL24, BMAL1, EREG, STAT4, STUB1, DNMT3A, HGF, SLPI, PCYT1A, VASP, PROC, ACE2, KMT2D, PTK2, EBF2, MAPK1, GATA4, UCP2, LIPE, CX3CL1, PLA2G4A, KAT2A, TBX21, CLEC4G, INHA, LEF1, CXCL1, SEMA7A, PF4, PRKAA2, KRIT1, PAEP, HRH3, SOCS3, IKBKB, IL2RG, CREBBP, CD14, CCL4, IL1B, NRG1, ATIC, TGFB2, PRKCD, BDNF, IL13, SRA1, MYB, BMP4, TICAM1, IL15, ADCYAP1, DOK1, RXRA, DSCAM, STAT5B, STAT2, CAMP, RARA, ARHGAP21, FCER1G, SREBF1, AR, RETNLB, VIP, KLRD1, LILRB1, FYN, SOX4, TLR7, CTNNB1, MERTK, TRAF6, S1PR2, TAC1, MITF, CFTR, AIMP1, ADORA2A, PDGFB, AGT, MAS1, SERPINF1, BCL2L1, MC4R, MYBL2, CD40, ALB, TEK, MOG, GLI1, PDCD1, TNFSF13B, CEBPD, FGF2, HSPG2, C3AR1, INSR, KLF2, SASH1, CCL5, VTN, TIA1, EFNA5, DKK1, KLK5, DIO2, SFRP4, ITIH1, CGAS, ZNF106, RET, PPARD, IFNA4, GHR, MAVS, IFNL3, KLF4, IRS1, ID1, IPMK, TNFRSF1A, BRCA1, CD81, HIF1A, PDLIM2, GDF2, IFNA2, IL1RN, CSF1R, P2RX7, NOG, INHBA, ZBTB16, TBX2, CASR, NRAS, MTPN, SIM1, GFPT1, FGF1, BCL11B, FOSL2, GRP, NCR2, IFNL1, JUN, LRP1, CTSG, TCF4, KRAS, HMGA1, STAT1, IL12A, XRCC6, PGF, ZEB2, TET3, PARP1, ORAI1, CRP, MSTN, NFATC1, BRD4, CDKN1A, CNR1, MET, ULBP2, RB1, BCL2L11, ABCG1, NGLY1, CD244, NRIP1, KCNN4, IL17F, TNFSF4, NFE2L2, RPSA, MXD1, AVP, HDAC2, HOXA10, MTTP, CCL3L3, FLT3LG, PIK3CG, PPP3CA, IRF6, SMARCA4, DOCK8, CSF1, ERVW-1, STAT5A, IRF3, CXCL3, NR1H2, PLA2G6, RARB, JAK3, SMAD4, LTBR, SMAD2, FASLG, LEP, IL21R, MTA3, KDM5B, DIO3, PTGER2, APLN, CLDN7, NCR3, RORC, PRKAR2B, TNFRSF18, DACH1, ADM, NAMPT, KDM1A, MSC, LMO2, PLA2G2D, GATA2, DNMT3B, IL13RA2, SMARCA5, SOX11, RORA, EGF, PRKCA, LRP6, PTPN22, CEBPB, BMPR2, NKX2-1, IKZF2, FOXA2, TNFRSF13B, RC3H2, L2HGDH, TCL1A, EIF4E, CHUK, TGFBR2, TNNI3, TRB, SPIB, SOX2, CCNE1, MAPK14, CD70, MIF, NLRP3, TFAP2A, PTGER4, CD44, NR1H4, HOXA7, TERT, PTEN, USF2, EZH2, CHD4, PHB1, TYROBP, JUNB, SENP1, SELPLG, SOD2, SNCA, LGALS3, ICOS, MAPK9, TP63, TBK1, ITGA4, S100A4, UXT, F3, EPO, TXK, ERBB2, CD209, DNASE2, MAP3K14, GNAI2, HLX, FST, SPP1, BCL6, MAP3K1, CD36, TP53, IL10RA, NGF, IHH, E2F6, MTA1, CSK, PTPRC, ITGA1, MEX3A, MYD88, IL33, XDH, ETS1, PIM1, IGFBP3, MAP2K1, INSIG1, SIRT3, STAT6, PLCE1, RIPK2, PRL, TGFB1, IL18, IL19, PPARGC1B, IRF8, SPARC, ERBB3, LYN, USF1, TNFSF12, FZR1, RBPJ, SMAD3, CD2, TF, KLF1, E2F1, CXCL12, CASP1, EGR1, IRF9, KDM4C, CIP2A, POMC, SMPD1, USP18, IL15RA, JAG1, CSF3, TWIST1, NFATC2, PIK3CA, RNASE1, LCN2, KL, HSP90AB1, EWSR1, EP300, IFNB1, F2RL1, DUSP1, GHRL, MED1, IRF2, ARRB1, CISH, ARNT, ITGAM, LRPAP1, NR3C1, LEPR, NFKB2, ANXA1, CD86, JUND, UBE2I, SERPINE2, ITK, FOSL1, ERBB4, TP73, IFI16, TACR1, CXCR4, RELA, PPIF, SOCS1, PIAS3, PTPN11, TNFSF11, VEGFA, EIF2AK3, GAS6, BNIP3L, MAPK8IP1, ATM, MAPKAPK2, TNFSF9, MYOCD, PSEN2, BCL3, CBFB, ELAVL1, PTPRJ, CCL3, MAFB, CASP8, ETS2, TNIP1, ADORA2B, LTA, FASN, SPHK1, SCARB1, TNFSF14, BCL10, MYC, WWOX, HDAC5, TNFRSF8, LTB4R, B2M, RBL2, MGAT5, DGCR8, MYOD1, CD80, KCNK9, DMRT1, STAT3, GAST, PIN1, ITCH, BAK1, MEF2A, ICAM1, IRF1, IL12B, PDE5A, SP1, APOA1, COMMD3-BMI1, SMOC2, NFE2, NCOA2, TRPS1, IL17C, IL25, ZFP36, ST8SIA1, HEY2, FOXO1, TLR5, ZC3H12C, NFKBIZ, PRDM1, HDAC4, XBP1, SNAI1, ID2, OPA1, GABPB1, EIF4G2, DNMT1, FGF7, NOTCH1, CREM, IL5, AREG, NFKBIA, DMP1, HSPB1, FOXO4, CGA, RUNX1, NUPR1, HES1, PON1, AIRE, E2F3, FOXF2, ACVRL1, APOE, IL1R1, IL27, TFRC, NOX1, INPP5D, ATF3, RC3H1, RIGI, IL33R, PITX2, PPP2CA, MAP3K7, GATA6, BMPR1B, YY1, PEBP1, IFNGR1, CHD1, CORT, RARG, EP400, PTGES, BACH2, NOD2, CLEC4E, CCR1, ETV1, MAP2K5, CXCL10, SCD, RBL1, ITGB2, MXI1, CAMK4, TICAM2, RNASE2, TAL1, STK11, AGER, IL10, LIF, COL2A1, TANK, TNFAIP6, CCR5, YBX1, ESR2, FOS, RNF31, PSMB11, SRF, PTX3, PLP1, ESR1, ATP8A2, UCN, CCND1, CIITA, MECP2, TUG1, INS, SYK, BMPER, MAP3K8, KDM6A, PIK3CD, GNAI3, CAT, ZNF281, HBEGF, ABCD2, IL3, DUSP5, IL4, SLC13A1, PRKCQ, RXRB, IKZF1, ELF3, TET2, IL32, ELL2, PML, CXCL2, FLI1, NAE1, F2, NTRK2, PLIN1, PPARGC1A, BMP15, FOXC2, IL6ST, HOXA9, LATS1, IRF5, EBF1, HSD11B1, NR1H3, NEUROG1, GPS2, ABCD1, NR3C2, TGM2, ADIPOQ, SIRT1, FOXO3, TGFB1I1, YAP1, KLF15, IL7R

Column: ppat.1009723.s014.xlsx-E_USRs-Upstream_Regulator
Caption: versus C57BL/6J (red) and IL-28RA-/- versus C57BL/6J (blue) (see S3B and S3C Dataset and **S4B and S4C Dataset**)  RNA-Seq gene lists and downstream bioinformatic analyses of responses in IL-28RA-/- versus C57BL/6J mice at day 2 post-infection.(XLSX)  Click here for additional data file
Genes (28): IL4, THPO, CEBPB, KRAS, STAT6, IFNG, AHR, TCF3, ARNT2, SIM1, PKD1, SIRT1, LIF, TNF, APP, NOTCH1, CREB1, IL1B, IFNB1, TGFB1, SOX2, IL33, SMARCA4, PRKAA2, IL10RA, RARA, ID2, IL6

Column: ppat.1009723.s011.xlsx-E_USR_ALL-Upstream_Regulator
Caption: a false discovery rate (FDR, or q value) threshold of <0.05 (Fig 4A and **S1A–S1C Dataset**)  RNA-Seq gene lists and downstream bioinformatic analyses of responses at day 2 post-infection.(XLSX)  Click here for additional data file
Genes (86): AGT, TLR4, MAFB, IL27, SMAD4, CREB1, APP, KLF2, GATA4, KRAS, NCSTN, ETS1, TCF12, TGFB1, EIF4E, NOTCH1, IL10, TP53, IL21, PPARGC1A, KLF3, ZBTB16, AHR, USP22, IL2, IL1A, OSCAR, IL13, MYOD1, CBFB, IFNG, CSF2, ZC3H12C, IL5, ZEB1, IL4, ID2, INHBA, JUN, FFAR3, CSF1R, IFNB1, TNFSF11, STAT6, TLR2, IRF8, OGA, IL1B, ELAVL1, SMAD3, CD40, LDB1, RETNLB, CSF1, IL10RA, MYC, DUSP1, MYD88, TNF, PTGER4, ANGPT2, STAT3, CCR2, IKBKB, CSF3, ID3, TCF3, CD44, SPI1, IKZF1, IL33, ERBB2, NFKBIA, GATA2, LMO2, KLF4, SPIB, IL3, STAT1, CTSG, KLF11, SP1, IL6, CST5, NFAT5, MEF2D

Column: ppat.1009723.s011.xlsx-F_USR_cytokines-Upstream_Regulator
Genes (18): IL4, CSF1, CSF3, IFNG, IL5, TNF, IL3, TNFSF11, IL27, IL6, IL33, IL13, IL1B, IL2, IFNB1, CSF2, IL10, IL21

Column: ppat.1009723.s013.xlsx-E_USRs-Upstream_Regulator
Caption: lungs on day 2 was 192, with most of these down-regulated (Fig 6A and **S3A–S3C Dataset**)  RNA-Seq gene lists and downstream bioinformatic analyses of responses in IFNAR-/- versus C57BL/6J mice at day 2 post-infection.(XLSX)  Click here for additional data file
Genes (224): MAVS, PLAU, IFNAR2, IFNAR1, ETS1, RPTOR, ARHGAP21, HMOX1, NR3C1, ZBED2, MAPK14, TRIM24, BTK, PSMB11, EIF2AK2, IFI16, LMO2, BAX, IL4, DUSP1, IL10RA, SMARCB1, IL27, ESR2, CSF2, DOCK8, FZD9, RIGI, IL33, NFKBIA, PDLIM2, PML, PNPT1, TGM2, TNFSF10, UBA7, CLUH, RARB, UCP1, USP22, TREM1, APOE, IFNA4, ACKR2, CD40LG, JAK1, PARP9, VCAN, TLR4, IFNA14, IKBKB, PRDM16, SUMO3, CAMP, RARA, KRAS, STAT4, CREB1, MUC1, IFNK, TAP1, IRF4, SMARCA4, CD44, EIF4E, SPARC, PTGER4, NFAT5, IFNA7, IL2, HGF, PRKAA2, TBK1, IFNA6, PIK3CG, IFNA21, IRF1, RNF31, CSF1, PTPRJ, IL1B, SMAD3, BRCA1, SATB1, PRDM1, RICTOR, TNK1, IRF7, MSC, IRF8, C5, KDM1A, POU5F1, SAMSN1, SOCS3, IL1A, NFATC2, SPI1, TP73, IFNL4, NOS2, CSF3, IKZF1, CD28, ESR1, BCL6, IL1RN, KITLG, SGPL1, TAB1, ELAVL1, PAF1, CDKN2A, IL13, ITK, NLRP12, STAT2, IL17A, RC3H1, NGLY1, IKZF2, IFNG, IFNL1, KLF3, OGA, SYK, PF4, GFI1, NKX2-3, TET2, MYC, AIRE, GAPDH, IKZF3, CLEC12A, NFKB1, TCF3, IFNL3, TNF, AR, IFIH1, S100A9, IFNA5, IFNA8, IKBKG, IFNA2, CEBPA, MAPK9, IRF2, THPO, FCER1G, SMARCA5, IL21, TCF4, SP110, IFNB1, STING1, FADD, TLR9, DNASE2, MAP2K6, CHUK, CD40, STAT3, APP, ATP8A2, SNCA, IRF5, NLRC5, PSEN1, IFNA16, IRF3, LDB1, IRF9, STAT6, RELA, NR1H3, F2, IL10, NOTCH1, CGAS, TREX1, STAT1, KLF4, CEBPB, CX3CL1, TLR7, HMGB1, NRAS, MAPK1, IL6, NCOA2, BTNL2, TGFB1, IKBKE, TP53, PRL, THRB, TRIM21, IFNE, TLR3, BAK1, MAP3K7, SIRT1, PTGS2, USP18, SOCS1, SASH1, TAC1, IFNA10, TLR2, IL15, PGR, TICAM1, NCSTN, MAP3K8, MYD88, MAPKAP1, CCL2, TNFSF11, C3, AGT, S100A8, PRKCA

Column: ppat.1009723.s012.xlsx-D_USRs_ALL-Upstream_Regulator
Caption: of infected lungs provided 551 DEGs, 401 up-regulated and 150 down-regulated (Fig 5B and **S2A–S2C Dataset**)  RNA-Seq gene lists and downstream bioinformatic analyses of responses at day 6 post-infection.(XLSX)  Click here for additional data file
Genes (171): CHUK, CD24, IGF1, FGF21, IRS1, IL2, CLOCK, GMNN, NOTCH1, E2F3, MET, VIP, IFNG, MTOR, AKT1, IPMK, DMD, EPHB6, ERBB2, HSPG2, SRF, IRF3, TGM2, GPER1, SOST, EBF1, SOX3, FOXC2, ERG, INS, CD44, CNTF, TNF, MYC, TRIM24, TWIST1, MAPKAP1, BRD2, CD247, MAPK9, TP53, HDAC2, TCF7L2, TCF4, KDM3A, FASN, CD5, IRF4, IKZF1, ANXA7, CBFB, PPARG, DGCR8, TP73, IFNA2, KRAS, SP1, PF4, NR1D1, CSF3, RORA, TSC2, HSF1, HGF, MMP9, LIPE, CUL3, NOX4, IL13, MAPK1, PRKAA1, TGFB1, EGR3, EP300, PIAS1, IFNB1, CD28, HDAC5, KITLG, IL15, PARP1, TET2, STAT1, PTK2, GCG, RET, CCND1, HRAS, PTPN1, BRCA1, TBX2, KLF4, HDAC1, NFAT5, ZAP70, CAV1, CEBPB, IL17A, HMGA1, PTEN, PRKAA2, ADIPOQ, IL27, CALCA, NR1H2, NR3C1, CSF2, MRTFA, ESR1, FOXA1, TGFBR2, ANGPT2, UCP1, EIF4E, STAT6, HDAC6, WBP2, NR1H3, TNFRSF8, NKX2-3, CX3CR1, FOS, AR, ZNF106, CDKN1A, IL10RA, SOX11, NFKBIA, IFNL1, MSC, ID3, TGFB2, FHL2, INHA, CDKN2A, HOXD10, PNPLA2, MAFB, NOS2, BTK, ID2, SP110, HTT, STUB1, HOXA10, TNFSF11, IL1B, LCN2, ZBTB20, ICOS, USF2, OSM, SYK, IL4, AGT, MYOD1, BMP7, SYVN1, POU5F1, BCL6, SOX1, TCF3, SOX4, IRF7, APP, CCR2, ELAVL1, TXNIP, BMAL1, CASP1, THPO

Column: ppat.1009723.s012.xlsx-E_USR_cytokines_only-Upstream_Regulator
Genes (19): IL13, TNF, IFNA2, CNTF, IL1B, IFNL1, THPO, IL17A, CSF2, IL2, IL27, CSF3, OSM, IFNG, IL15, PF4, TNFSF11, IFNB1, IL4

Column: ppat.1009723.s012.xlsx-F_USRs_all_2_z-score_no_chem-Upstream_Regulator
Genes (12): PARP1, CD24, TCF7L2, MAPK1, ZAP70, BRD2, EBF1, BMP7, KLF4, MAPK9, INHA, ESR1
